Paper: PMC11939258
Gene lists read by software from the paper's tables and supplementary files (Rummagene). Names were converted to human gene symbols, whatever the organism studied; row order is not kept.

Column: antioxidants-14-00350.nxml-Table_1-Unnamed_0
Genes (8): CXCL11, GCH1, HMGCR, IDO1, NFKB1, SQLE, STAT1, TNF
